Paper: PMC8164440
Gene lists read by software from the paper's tables and supplementary files (Rummagene). Names were converted to human gene symbols, whatever the organism studied; row order is not kept.

Column: dddt-15-2179.nxml--Target
Caption: The scores of corresponding compounds and positive control drugs in **Table 2**  Docking Scores of Target Protein and Its Corresponding CompoundMAPK3STAT3TLR4MAPK1MMP9
Genes (5): MAPK1 MMP9 TLR4 STAT3 MAPK3
